Source: Rummagene, which extracts columns of genes from supplementary tables. Genes are given as human symbols even where the study used another organism, and not in the table's order.

Genes (60): PDK2, CSNK2A2, AAK1, PRKDC, MAP2K1, MAPK3, SLK, CAMK2D, PRKAA2, CAMK2B, MAP2K3, STK39, CAMK2G, PRKACB, MARK2, PDGFRB, NME1, PRKAA1, MAP3K20, MYLK3, NEK9, ROCK2, CAMK2A, CSNK2A1, CDC42BPB, PAK2, BLVRA, TTN, TRIM28, PDK1, MAP4K4, WNK1, CERT1, PDK4, BCKDK, TTK, NRBP1, PRKACG, SPEG, PRKACA, GTF2F1, CSNK1D, NME3, OBSCN, MAPK14, OXSR1, KALRN, MAP2K2, PHKG1, EIF2AK2, PDK3, NEK11, TP53RK, MYLK, GSK3B, CDK4, MAP2K4, CDK6, ILK, MAPKAPK3
Column: hhf-14-e007022-s002.xlsx-protein_report-Kinase_Names

Genes (1908): A2M, MAP2K1, MYZAP, MT-ND1, MRPL23, MRPL1, CCT7, ESD, CAP2, ACTBL2, PPP2R5A, KLK6, MTHFD1, ARHGAP1, UQCRB, WBP2, GUK1, RPS16, MCEE, RUVBL1, ANXA6, TST, SH3BGRL3, MTX1, RPS8, DAD1, COPS4, SNRPD3, POLA1, COX6A2, USP29, TMEM256, NID1, PRKAG2, AQP1, CTSG, PGLYRP2, STMN1, FBLN5, LMNB2, SPATA20, PPT1, COX7A1, TUBB8, LTBP2, NARS1, PANK4, SDHB, PSMA6, YWHAH, BCAP31, LASP1, CILP, APEX1, NDUFA5, CAP1, PSMC1, NDUFS1, SCCPDH, CYB5A, ALDH9A1, SSPN, SORBS3, SYCP1, GGCT, COPS5, ALDOC, CRYM, NUDCD2, PSMD7, HNRNPR, RPL7A, TNS1, RSU1, HPRT1, CAPZB, CISD1, NDUFS5, S100A8, NTPCR, DUT, UBE2K, MCCC1, PPCS, THYN1, PCYT2, SELENBP1, DCD, NIT2, PTGR2, DPT, GSR, TMEM205, ADPRHL1, GNG12, PFKFB2, PCCA, DENR, MRPL55, SLC25A1, NOL3, MYL9, LAMC1, TNNT2, DES, ACY1, LSM6, EIF5, ACTR2, ISOC2, SLC16A7, MTFR1L, SNRPF, YWHAG, GSTP1, RBP7, CASQ2, MYO1C, MYOM2, DYNLL2, DCTN3, ABAT, SLMAP, PITPNB, CBR1, AIMP1, PSMD1, AK2, CD81, GRPEL1, UQCRQ, TMX4, MYL6, PGK1, CALR, COA4, CKM, GANAB, TXNL1, COQ10A, CBX3, CPA3, RAB2A, EHD2, MRPS7, ABHD10, SUCLG2, LPP, HLA-A, KIF20B, LRPAP1, ARL2, KRT6A, COL1A1, MIX23, ABI3BP, VTA1, LYRM1, SCP2, PDK2, CORO1C, SNX2, MYH7B, HAX1, TGFBI, SERPINA3, PYM1, SRSF1, ACSS3, S100A4, S100A10, AMBP, MAP1A, TBCB, MRPL28, DDX1, SNCG, RPS3, AHCY, NDRG1, FBLN1, ANKRD1, MRPL24, RDH14, MGST3, MPC1, GSTM1, NDUFAF2, AKR1C2, LRG1, SAMM50, PTGR1, RPL10A, FXR1, AIFM1, PAFAH1B1, COX4I1, PERM1, ACTR10, TKT, ORM2, SYNPO2L, NDUFA2, PDHA1, TPP2, CLEC3B, CLINT1, HDHD2, RPS9, NDUFS8, LRRC47, TTR, CHMP2B, FARS2, SRL, KRT9, QDPR, NIPSNAP2, MYBPC3, MYOZ2, CFHR1, RPL6, HSP90B1, RPL22, LRPPRC, BDH2, MRPS6, FKBP1A, COA7, FAM162A, PSMD8, NQO2, EEF1B2, RPS14, ANK3, SLC27A6, BOLA2, EHD4, ACSL3, MCU, SERPINC1, DIABLO, RPS27L, EARS2, PPP1R13L, POFUT1, CSNK2B, CAPN9, MRPS21, HRAS, TPM1, PFKM, GABARAPL2, NUDT16, ALYREF, EIF1AY, CCT5, LDAF1, KGD4, MYO18B, METAP2, COL6A1, TOM1L2, RUVBL2, ATL3, GCSH, ETFA, RPS13, RBBP7, S100A1, SNU13, NDUFB6, GMPR2, NDUFB9, LMAN1, NUCB1, SLC25A6, NUCLEOLIN, RBM3, TIMM8B, GLOD4, SLC2A4, OXA1L, NUBP2, LYRM4, ATP1B1, RPS5, SERPINH1, MRPL12, MT-ATP8, OGDH, ARL6IP5, TMX2, NIPSNAP3A, LUM, HADHA, ABLIM1, SCO1, CALD1, OBSCN, PCMT1, PFDN1, ATP5PB, HSPB6, PDE3A, VDAC2, CDC42, TLN1, ADK, GNG7, TMED4, SMYD2, HSD17B10, HEXB, ARF4, SNX3, FECH, MRPL21, AGK, HSPG2, PSMD2, MFN2, COQ6, NCAM1, TXNRD2, PAK2, IDH3G, ATP5PD, ARMCX1, MTAP, FGA, SIRT2, ACTN3, ANKRD2, ARPC5, HNRNPH3, CANX, GFER, SEC22B, PPP2CA, HNRNPA0, FUNDC2, SGCB, RPL27A, TIMM50, MANF, TMED2, TANGO2, DPYSL2, ATPAF2, CYCS, TOMM40, RPS12, FLG2, PNPO, EPDR1, DSP, NUDT9, MYLK, PTRH2, SLC16A1, RAB21, MRPS9, TIMM29, BDH1, ACADSB, RARS1, ACAA1, HSPA9, LYZ, DLAT, PAFAH1B2, TMLHE, CTTN, LAMB1, MAPK14, HNRNPD, CAMK2B, COA3, STIP1, BTF3, TXNRD1, TIMMDC1, PSMB3, PITHD1, DYNLL1, HSPE1, SDCBP, HDDC2, NUDC, ACAD10, RPS24, FMC1, RPL4, GPX3, FLNA, DCTN5, ISCU, AP2S1, NDUFA9, KRT2, GDI2, MT-ND5, PSME2, PDHB, RANBP1, MRPS18B, FGB, PGP, FITM2, GOT1, ETF1, RPL38, CCT2, HRNR, RTRAF, GMFB, YWHAZ, DTD1, APEH, CYC1, A1BG, DUSP3, RPL31, EEF1A2, EXOG, THSD4, ARHGDIB, EIF4G1, NAMPT, C9, PGAM1, SUB1, MGLL, AGT, PSMA2, COMT, MTARC2, COQ9, ECSIT, TUBB4B, TMEM126A, MRPS5, TPM3, MTIF2, PDCD6, MYH3, FTH1, TUBB, SCARB2, FABP4, NEDD8, ANK2, CST3, BKGD, ALAD, COL6A3, DPP3, RPN1, TBXT, NDUFS4, RPL30, AK4, POSTN, THEM6, SEPTIN11, CSDE1, RPLP2, MOCS1, LGALS3, HSD17B4, BAG2, ATP5F1D, TIMM13, C8orf82, IDH3A, ANG, DDX5, PPP1R12C, CLTB, RTN4, CPT1B, TIMM10, RPS3A, HNRNPA2B1, VWF, TXN, L2HGDH, KIF5B, ARPC4, F13A1, RPL19, ENO2, ASPN, FABP3, MRPL48, COPS3, DDRGK1, FXR2, MXRA7, ETHE1, ERP44, HSPA8, ACO2, NTMT1, FDXR, DNAJC11, SVIL, EEF1E1, CTNNA1, BCKDK, NDUFB2, IMPA1, SRI, PPP1CB, MMUT, VPS26A, PSMC3, FLOT1, GPX1, ATIC, HEXA, UBL5, PLIN3, KHSRP, MRPL46, PALMD, SAMHD1, CP, ARPC2, MAP4K4, OBSL1, MYH11, PDIA6, SLIRP, UCHL5, CAPN1, PPP1R14C, VTI1B, SF3B6, BAG3, PSMA1, CRYAB, RAB5C, RPL13, CISD3, PSMB6, ECH1, TF, PSMA5, ETFRF1, CMPK1, CAND1, CAVIN2, LAMA5, SGCE, ECI2, CSRP1, VDAC3, S100A13, RAB8A, IMMT, RAB9A, VPS35, NDUFA11, NIPSNAP3B, COTL1, SAA4, FBN1, SMIM20, ALDH4A1, PLGRKT, HLA-DRB1, SOD2, GMPPB, MRPS33, PDAP1, EMC7, DYNLT1, ACADM, MYH2, CCDC127, ARPC3, PPIB, CAT, ASAH1, NDUFA8, PCID2, PSMD12, MT-ND3, PSMF1, MRPL38, ATP5PF, YWHAQ, FBLN2, FARSA, KRT14, RAB23, NDUFV1, UBE2H, CRAT, RNF7, MFAP5, ACO1, PCBD2, DNAJA2, MRPS16, CRK, TIMM9, LYNX1, DAP3, SLC25A12, MAOA, BLTP2, COQ5, SLC27A1, WDR1, PGM2, SIRT5, COMMD6, C16orf96, ENO1, VMA21, PRXL2A, SLC4A1, ARPC1A, NDUFA12, ALDH5A1, MMGT1, C6orf136, CMYA5, RPL18, DECR1, ANXA3, RTCB, ACSS1, SQOR, UBA1, CALU, CHCHD3, EIF4A2, GLRX5, CRELD1, PSMC4, KANK2, NDUFS6, MIF, LSS, SLC25A13, SLC25A5, COL6A2, DYNC1H1, FLOT2, PPIF, ABCB8, PSMB1, H3-3A, FDX1, DDAH2, CAST, ANXA5, HMOX2, DARS1, QKI, XRCC6, H4C1, UBE2M, MPI, RPS4X, IER3IP1, ABCB7, NME1, FILIP1, GSTO1, TINAGL1, NDRG2, PRKACA, ATP5F1B, PRKAR2A, RPL12, MRPL16, ATOX1, PNP, TSFM, COX6C, PRDX3, NEK11, CACYBP, ILK, HPX, SEC11A, STBD1, PRKAA2, CRYZ, CDIPT, PGM1, NDUFB7, GSTM2, LMNB1, NDUFB3, MRPS12, LGALS3BP, FN3KRP, GLRX, ROMO1, EZR, NID2, OCIAD1, ACTC1, MRPL14, PACSIN2, NAXE, APOOL, PNPT1, HNRNPUL2, SOD3, RBPMS2, MMAB, BCKDHA, NES, POR, MFF, RPS15A, HIGD2A, EIF3G, RAP1B, C8A, MICOS10, TRIOBP, NME3, CA2, ACAT1, DTYMK, PGAM5, TOM1, BZW2, EIF6, PSMB7, RPL3L, NPC2, DMD, JPH2, GPI, TMEM230, TPP1, UBE2I, DLD, XIRP2, GLO1, MTPN, NAP1L4, TJP1, FLII, CAPZA2, NDUFA6, DGLUCY, SERPINB6, RBX1, GSS, TFG, SH3BGRL, DNAJA4, BCAM, NDUFB8, SEC61G, DPP7, TTN, DCUN1D2, MYLK3, IMPDH2, RTN2, RBP4, SSB, MRPL2, NPM1, MPC2, CASP14, HNRNPH1, PDCD6IP, HBG2, CTSB, TXLNB, MYPN, RACK1, ACTN2, RAB6B, SGTA, EIF4H, HNRNPAB, PDIA4, FN3K, SPTB, RPL9, MACROD1, MRPL58, MYH9, PFKP, DARS2, UFC1, NMNAT3, TSLIG3A, MSRA, RPL23, CS, METAP1, PALLD, TRAP1, TLN2, SMYD1, LMO7, BCL2L13, CNDP1, KRT86, SDHA, PRDX6, HSDL2, RPS27, UGP2, TUBB6, TSN, CHCHD4, THBS4, PRNP, RPL24, PITPNA, KPNA3, EDF1, CDC37, RTTN, NDUFB11, PARP1, ANXA1, RAB5B, COASY, SPARCL1, UCHL3, ATP5F1A, REXO2, LDB3, ALDH7A1, FAM3C, MRPS2, SORBS2, GJA1, TUFM, KRT76, NHLRC2, MT-CO2, BCAP29, AHNAK, GC, UQCC5, GSK3B, IDH1, FGG, CACNA2D1, CLIC1, GPNMB, ATAD1, CA3, P4HB, KRT16, RAN, BPHL, LAMTOR5, PRDX1, MTX2, ATP6V1D, NDUFS3, ERH, PPIL1, RPS7, PTCD3, LGALS8, MRPL15, MRPL18, ELAVL1, NAGK, AKR1A1, JUP, HRG, VAMP2, DYSF, CKAP4, SLC25A4, APMAP, CRIP2, CPOX, TACO1, HNRNPM, FN1, NDUFAF4, TUBA8, AK3, NEXN, MRRF, DNAJA3, SNF8, ZYX, PCBD1, LACTB, GHITM, ITIH4, MT-ATP6, SORBS1, MESD, NCEH1, NDUFV3, GPS1, EIF3I, PHPT1, DDOST, STOM, MAP4, ARPC5L, HDGFL3, FHL2, SLC25A10, ECHDC2, PTGES3, FKBP2, CUTA, ACAD8, RPL21, FXYD1, VDAC1, MSRB3, CRKL, DCXR, MAT2B, EPHX2, ATP6V1A, SUN1, TOLLIP, DSG2, FKBP3, VCL, LRRC20, H1-0, EMC2, DNAJC19, CMBL, CAMK2D, PKM, CISD2, PFDN2, HDHD3, PRKDC, COL18A1, C12orf57, TPM4, CD9, FSCN1, LEMD2, PGAM2, MEMO1, NDUFA3, GPX4, RNH1, DPYSL3, HDGF, CARS2, COX20, LANCL1, ARMC10, RAB18, ATP5MF, ARL8B, RRAS2, PGM5, CHST9, PDIA3, ITGA6, DPM1, SGCG, ATP1A2, VPS36, TPI1, NUDT3, ITIH2, WARS2, ATP1A1, SAR1B, YBX1, COA6, SEPTIN10, VCP, MPST, COQ3, C8B, SARNP, ATP5MJ, MYH10, RPL23A, PMPCA, CAV1, RAB4A, NDUFA1, MYH14, SLC25A46, VPS25, NDUFS2, CHP1, CCDC90B, MRPL53, HSPB7, FTL, MRPS11, SYNPO2, COX7C, HNRNPA3, SYNPO, ITIH1, DCN, ASMTL, LNPEP, PYGM, PCYOX1, KTN1, IARS2, TNNI3, EIF3H, CAV2, FH, PDLIM1, CSRP3, TRMT112, PFN2, PPA1, YWHAB, ART3, CSTA, NMT1, NUBPL, MICOS13, EHD1, COL1A2, MAPRE2, SFXN3, MVP, MRPL19, SPR, PHB1, VPS29, TMX3, EIF1, NHERF2, MRPS22, LAMTOR1, APOE, AZGP1, CLIC2, SPEG, RPS28, SNRPA1, CPT2, ERGIC1, GLRX3, MAP3K20, MARCKS, CRIP1, CDS2, HSD17B12, SNTA1, NDUFAB1, NDUFS7, MSN, NDUFB4, TCAP, MB, PTGDS, SIAE, HP1BP3, FHL1, PPA2, BTF3L4, XIRP1, COMMD3, REEP5, DBT, HSD17B8, KLHL41, ABCE1, BCS1L, G3BP2, FAHD1, PNKD, CTBP1, DNLZ, PDK1, RPL26, PLPBP, SLC8A1, ATP5MG, UQCC6, COQ7, ECI1, TALDO1, HNRNPDL, ME2, PRKRA, COQ8A, TBCA, SDHAF2, M6PR, NIT1, RAB5A, PDHX, COA5, MPO, RRAS, PPTC7, PLEC, MUSTN1, GPD1L, HSPD1, UFD1, BCAT2, EFEMP1, EIF3D, CCS, PSMA3, NDUFAF3, PUDP, HSDL1, SSR4, HNRNPU, TOMM20, YBX3, ETFB, ACSF2, NDRG4, EIF2S1, ENDOG, NDUFA13, UQCC2, MECP2, ILF2, EIF3K, SARS2, APOC3, UGGT1, EPHX1, PREB, S100A6, EFHD2, STOML2, CCT6A, ASS1, MRPL39, NLRX1, NDUFB1, SRP9, ATP2A2, ACOT13, OPLAH, GALM, NEBL, FXN, BLVRA, TNNC1, VPS26B, LMNA, NOSTRIN, MYL7, PSMD9, HBA1, SIRT3, MCUR1, PDP1, PEF1, SUCLA2, BPNT1, POPDC1, COX6A1, RPS6, ENOPH1, CAVIN3, FBL, RHEB, PEA15, PLAA, S100A9, ACTN1, SERPIND1, TMEM143, TMOD1, GOT2, DAG1, DCPS, GGT5, AGL, MLYCD, TNNI1, ITPA, NDUFAF5, OLA1, OGN, SRXN1, MSRB2, PDLIM3, MDH2, SURF1, PREP, TMEM11, VPS28, GRHPR, ATP5PO, RPL8, CYB5R1, COL15A1, SNRPD2, TMEM43, MRPS25, AASDHPPT, RTN3, KNG1, CNN3, F2, TMEM33, RPL35A, TMEM109, SCFD1, SDHD, CZIB, COXFA4, CA1, RIDA, PPM1K, RNPEP, NUMA1, DDAH1, NPLOC4, MGST2, CKMT2, DSC2, EMILIN2, POLDIP2, EIF3A, ACBD3, HARS1, MRPS10, NIBAN1, LYPLA2, MYO18A, MRPL13, TIMM21, APOO, TMX1, CSTB, RAP1A, TIMCC, MRPS14, SNRPE, RPS18, PYGB, USP14, CHCHD10, VCAN, EIF2A, ITGA7, PSMC6, SNX1, LTBP4, TPD52L2, ELOB, TUBA1A, COX5B, LRRFIP1, RAB3A, ENAH, CBR3, HIBCH, NT5C, CNN1, RHOT1, MACROH2A1, HBB, HNRNPF, GLUD1, NDUFB5, CSDC2, RPS15, SPG7, IDH3B, APPL1, LDHB, DBI, OPA1, SNTB2, HBD, RPS29, MRPS31, SERPINF2, NONO, LAMTOR2, COX14, FUS, MAPK3, DYNC1LI1, PRDX2, TMEM14C, NAXD, LONP1, PDCD10, HINT1, RAB7A, NFU1, PTMA, RBPMS, PRELP, GATD3, PAICS, KPNA4, MRPL43, NSF, LDHD, CDV3, HSPB2, SLC25A11, PABPC4, SPTAN1, CA4, ADPRS, CTNNA3, PSMD6, LYPLAL1, DNAJB5, RPL18A, MRPS34, AKAP12, CCDC141, COPA, APRT, CHCHD1, CPVL, EMC3, SRSF3, ARL3, RYR2, SFPQ, SFXN1, LAMTOR3, EIF4A1, KRT5, PTGFRN, MYOM3, H1-2, CTSD, AFG3L2, MRPS15, CROCC, FASTKD4, PLP2, ADH1B, PFKL, AMT, PTGES2, COX11, TOMM22, GSTM3, NUDT19, PSMB5, CORO1B, AFM, PFDN4, UBE2V1, C8G, RPS21, SDR39U1, CBR4, LAP3, NDUFAF6, RHOA, MAPRE1, HHATL, CKB, CDH13, EEA1, LIMCH1, SPRYD4, GFM1, TCP1, SELENOW, LGALS1, EPM2A, PPIL3, NDUFB10, CFL1, RPL5, APOD, USP5, HRC, GLIPR2, TMED10, DYNC1I2, WFS1, DLST, PFN1, C3, ATP6V1C1, TRMT10C, NDUFAF7, ARMC1, PTRHD1, CYB5B, UBE2L3, CAPZA1, LAMA2, TRIM54, VAPA, DDB1, ARL8A, SAR1A, COA1, CLIC5, STRAP, COX6B1, SSBP1, MIMS1, CCT8, SEPTIN9, SYNJ2BP, HSPA2, APOA4, PSMC2, HCCS, PDE1C, RBM8A, CTNND1, AUH, CAPN2, PKP2, IBA57, MDH1, SERPING1, MAP2K2, TOR1AIP1, POPDC2, TXNDC17, MYOM1, HNRNPL, COPB2, PRDX4, PGLS, RAB24, TMT1A, GET3, CD59, MAP1B, UQCRC2, APCS, CAVIN4, CHMP6, APOL2, RPL28, SKP1, IAH1, ALDH6A1, ACYP2, OXSM, STX4, VAMP5, RALY, RPL27, SRP14, CIRBP, SDSL, LRRC59, STX7, SORD, CTNNB1, DNM1L, ECHDC1, SUGT1, S100A11, ARCN1, APOA2, DNPH1, CHMP4B, AHSG, WARS1, GPC1, SLC25A24, KRT1, LSM2, BANF1, ABHD11, HSPB8, ACAD9, CHMP2A, RPIA, ANXA7, TMED9, RPN2, ATP5MK, TMED1, AP2B1, SERBP1, DSTN, MRPS27, RMDN1, NAPG, MT-ND4, VIM, PMPCB, PSMD10, MLIP, CLPP, DHX9, ISCA2, HSPA5, AIMP2, MRPL47, ACTR1A, MRPL49, BST2, PSMD13, GSTT1, COX17, RAB9B, DHRS2, B2M, MAP2K4, MAPKAPK3, PPP1R12B, SRPRB, TMSB4X, STING1, GSN, ETFDH, PPP1R12A, BSG, TARS1, MFAP4, MTCH2, RPS2, MYH13, SERPINA1, GNPDA1, PPP1R7, DSG1, MAOB, LTA4H, LMAN2, RPL7, SND1, BGN, CFL2, YWHAE, PIP, CLU, PDXK, RPS19, PLN, ADH5, COX5A, ALDH1A1, SCRN1, ACADVL, IDH2, TMUB1, ATP5ME, MYH6, ORM1, PSMB2, ATP2B4, EMILIN1, COX7A2, NSFL1C, MGP, MRPS35, HLA-B, RPS23, STARD9, APOA1, PARVA, MRPL17, CCT4, C1QC, TXNDC5, GBE1, ECHS1, CPPED1, VARS1, MYL3, ITGB1, PDLIM5, SLC25A3, PCNP, HADH, FMOD, LMCD1, FIS1, LYPLA1, DMAC2L, ACOT11, QNG1, HADHB, LMOD2, MAGOHB, TPR, DDX6, GDI1, THUMPD2, MYL4, PTGR3, CLIC4, PSMA4, RPS25, HSPB1, CHCHD6, SCRN2, SYNCRIP, CMC2, NUDT21, PSMD11, NDUFA10, UQCR10, RPL15, MTIF3, COMTD1, HMGB2, NANS, XRCC5, NDUFV2, DMAC1, MRPS17, GNB2, HINT2, HAPLN1, PCCB, TAGLN, HAGH, SLC25A20, SNX12, ERP29, ISOC1, MRPS23, RPSA, NRAP, ANXA4, EHD3, APOBEC2, C4B, HEBP1, TAX1BP3, CSRP2, PRPSAP2, COL12A1, IGFBP7, RPS11, CCDC124, ACAA2, HNRNPK, RALA, VAPB, OPA3, EIF2B1, ORMDL3, CSE1L, SYNM, ELOC, CFB, RO60, RPLP1, CCDC51, COPS7A, ACTN4, LACTB2, GLS, SNX6, ALB, HSPA4, LETM1, TIMM44, FARSB, VWA8, GART, SH3BGR, ATPAF1, MFAP2, FDPS, MTCH1, COX7A2L, TPM2, ATXN10, MOB1A, OTUB1, PET100, GADD45GIP1, HOMER1, COPS6, RTN4IP1, SMPX, ARHGDIA, BLVRB, UQCC1, RPL14, PFDN6, MFGE8, VAT1, HSPB3, TMEM198, GNAO1, CAVIN1, EIF3L, TIMM8A, DSC1, TFAM, RAD23A, MRAS, RPL32, MOB4, MATR3, MLF2, COL4A2, PGRMC2, TKFC, EEF1D, ASPH, EIF3E, GNAI2, UCHL1, PSAP, NFS1, CARD19, CCDC22, GRB2, MAPRE3, PA2G4, TIPRL, SOD1, LAMA4, TOMM70, PGRMC1, ACADS, GAMT, SGCA, SBDS, FLNC, LPL, UNC45B, ARF6, NDUFA7, DNPEP, EMD, ATP5IF1, NPTN, PDXP, CMC4, PSMD3, SLC35A4, DNAJB4, COX8A, LTBP1, CTSL, SFXN4, COPS2, HDHD5, FHIT, SEC61B, RDX, PHB2, PGD, MRPL50, FLNB, AASS, SDHC, RAB14, MCTS1, C1QBP, RHOG, PSMB4, TUBA4A, ARPC1B, CD36, GAA, COPS8, GYG1, DNAAF4, DDX17, PACSIN3, RALB, NNT, ACTA1, OMA1, IVD, PURA, CRADD, SGCD, YKT6, RPL35, KARS1, RPL36, GPD1, CYB5R3, CAB39, AGRN, TUBB2A, PSME1, RAB1A, ADI1, RAB12, EEF2, PFDN5, PDCD5, RAB6A, MLEC, ADD1, PTPN11, ENO3, GALK1, SCO2, ADD3, RPS20, RPS17, PPP5C, ATP5F1C, FUBP1, MCCC2, ECHDC3, PLIN4, UTRN, PRKCSH, RBM14, DCTN1, MYDGF, HP, EPRS1, PARK7, CHCHD7, RPL11, ACOT9, GSTK1, TMEM65, BAX, ACP1, SUOX, MYH1, ALDH1B1, SERPINF1, HEBP2, HACL2, MTFP1, MRPL41, DKK3, CNBP, SH3GLB2, F9, PEBP1, NAPRT, TFRC, PITRM1, LYRM7, ABHD14B, MTRES1, COBL, PRDX5, CDH2, NUTF2, MRPL11, FNTA, HINT3, EML2, APOH, SUCLG1, RPL17, DHRS7B, VTN, CMA1, CCT3, PPP1CC, AAMDC, DCAKD, RHOC, GCDH, CMC1, USO1, UQCRC1, APOB, EFHD1, HARS2, KPNB1, SEC23A, MRPS26, NIPSNAP1, DCTN2, TPPP3, CHTOP, HIBADH, PPM1A, ADHFE1, COL14A1, MECR, SH3GLB1, UQCC4, ADIPOQ, CNDP2, BAG6, MYL5, POTEE, EEF1G, EMILIN3, CTSZ, MCAM, RDH13, RAD23B
Column: hhf-14-e007022-s002.xlsx-HCMall_vs_NFivs-Unnamed_2

Genes (1911): COPS8, ADD1, MRPL11, XIRP2, PCCB, GLRX, CACNA2D1, IDH3G, ALDH7A1, TCAP, TFAM, ISCA2, HNRNPA2B1, MAP1B, TALDO1, SARNP, STX4, MIF, ACADSB, RPS5, NIT1, CTNND1, CD36, LTBP1, NDUFA9, PEA15, ECH1, YWHAB, HSDL2, WDR1, ACTN2, MRPS18B, RAB8A, PEF1, S100A9, RHOA, CCT5, RRAS2, AKR1A1, MRPL49, DNAJB4, CKB, EIF4A1, PLPBP, ABI3BP, VAT1, TCP1, RBPMS2, TIMM21, SAR1B, IVD, SARS2, XIRP1, SEC11A, H4C1, TOMM20, ATOX1, YWHAG, C12orf57, ABAT, NDUFV2, ETF1, ACP1, APOA4, RTN2, CFHR1, RPL27, ENO2, HSPE1, AZGP1, LYNX1, MLEC, CPT2, SCO1, PDK2, CKM, ATP6V1A, RPIA, UQCR10, CILP, PCID2, EXOG, CRIP2, HNRNPF, FABP3, PNPO, MRPS10, PSMD7, LYRM1, IMMT, AKAP12, NME1, SIRT2, PDCD6IP, ASAH1, VAPA, HSPB1, ATP5MJ, CCS, EPHX1, NFS1, COX5B, KNG1, RPL3L, CACYBP, OGDH, TOLLIP, FIS1, RAD23B, CCT8, MXRA7, SRP9, UBE2I, MT-CO2, CAMK2B, CAVIN1, CHMP4B, DCN, NUDC, TFRC, NDUFAF6, MICOS13, PDXK, MAP4, SLC4A1, HLA-B, RPS15A, HADH, MRPS33, HNRNPU, HRNR, EIF3L, SCFD1, DDAH1, IER3IP1, RTN4IP1, TMEM14C, SGCG, MYO1C, ORM1, PFN1, COPS2, MYL4, BSG, ANG, STARD9, CCT2, RALY, MTCH1, CAV2, EPHX2, SLC25A13, EMILIN3, RPL11, PSMF1, PARP1, NIBAN1, LAMTOR3, GC, PGLYRP2, SFXN3, HMGB2, ETHE1, CCDC51, THEM6, ADPRHL1, VMA21, FXR2, LIMCH1, DDX1, SDHA, CSRP1, HSPB6, AMBP, SCRN1, LRRC59, LAMA5, BAG6, HSDL1, GGT5, HNRNPH1, RAB6A, EIF2B1, PNKD, RPS15, MCEE, LPL, ADIPOQ, EEF1A2, ECHDC1, HEBP2, PGM2, TIMM44, EMC7, NOSTRIN, GNG7, PSAP, LMAN1, EIF3D, SURF1, MFAP2, HNRNPL, TMEM126A, DPT, CLEC3B, SNRPE, POPDC2, HNRNPA0, CASP14, LUM, ITGA7, GHITM, MATR3, CAPZA2, COQ8A, ARPC3, PPIL3, DGLUCY, APOL2, TINAGL1, ATP1B1, NDUFAF7, CAND1, NDUFB2, COX14, PDE1C, BCAP31, TPM2, FN1, MTX2, ALDH4A1, NHERF2, CDH13, PCCA, CMBL, PDCD6, FTH1, CA1, MTIF2, CSRP2, QKI, NDUFS5, MUSTN1, SVIL, PPIF, SOD2, LTA4H, TMEM198, IBA57, SEC23A, NES, UQCRQ, RPS28, SYNPO2, SDHD, TMSB4X, RPS9, MRPS5, HSD17B4, EIF3K, VAMP5, SND1, DYNLT1, CTNNA1, EMILIN2, GPX1, ARHGDIB, MRPL15, NDUFV1, MYLK3, REXO2, MYOZ2, NDUFA1, RPL22, SGTA, MGP, ATP5F1A, SERPINA3, HPRT1, SPTB, TUBB4B, GDI1, HARS1, SLC25A5, CPA3, RPN1, DCPS, NAPG, OGN, FUS, NUDT3, RPL4, UGP2, ADH1B, NUDT16, UTRN, SNTA1, SLC16A7, HMOX2, BCKDK, FBL, SEC61B, TIMM50, LDAF1, FHL2, SLC25A20, COPS6, TXNRD2, CORO1B, PFN2, CPVL, USP29, HLA-DRB1, HCCS, PDLIM5, APPL1, PGRMC1, POFUT1, NDUFV3, NDUFB9, AGRN, TMX4, ACTA1, CBR1, CBR4, EDF1, TNNI3, AMT, ATP5MG, HEXB, PDHX, MYL6, MAP3K20, IDH2, RAB12, SLC25A12, ASS1, PDLIM1, CAST, TAX1BP3, PGD, MMUT, ATP5MF, PLIN3, SCO2, HSD17B10, AHSG, EHD3, SDCBP, TUBB2A, LYZ, MRPL13, PPP5C, RHOC, CCDC90B, VTI1B, RTCB, CTSG, ENO3, MYL9, CTBP1, TRAP1, BLVRA, VAPB, COXFA4, ME2, PAICS, ECI1, IDH1, ITIH1, MAP1A, MYH11, DDRGK1, ACOT9, PPP1R12A, NDUFA12, MRPS12, NDUFS6, HSD17B12, NIPSNAP2, PGAM5, FLNC, NDUFB7, PDAP1, DAP3, FN3K, GPX3, PGAM2, CAVIN3, VCL, PRKAA2, BCKDHA, GADD45GIP1, ARL8A, SLC25A4, SEPTIN10, MFGE8, SNX3, MAP4K4, SUOX, GLRX3, HSD17B8, TUBA8, PTGES3, DNPEP, ADI1, ATAD1, FN3KRP, MRPL50, PSMB5, ETFRF1, TMT1A, PDLIM3, MTARC2, KRT14, RPL9, NDUFA7, TRMT112, PSMA2, PDCD5, BTF3L4, AIMP2, RPS20, OBSL1, MPO, HEXA, CHTOP, GLOD4, TUBB, PNPT1, GSTK1, HAX1, MLIP, SFXN1, MRPL18, SPTAN1, ARMC1, MSRB3, MFF, NIT2, PSMB4, ARMC10, COPB2, SPG7, RPL38, G3BP2, CLPP, A2M, IMPDH2, AFG3L2, HDHD2, SNU13, SUGT1, FARSB, ADPRS, HSPA4, SGCE, PRKRA, KRT16, F13A1, P4HB, C8B, NFU1, HSPB7, DSC1, CCDC127, TOMM22, CNBP, SLC27A6, NDUFAB1, MRPL53, CASQ2, SPR, CAP1, RBM14, AHNAK, DECR1, SUCLA2, SFPQ, PMPCB, MDH1, MYOM1, MAOA, CCT3, PPIL1, ANXA5, SLC25A10, ACSS1, PPP1R14C, HDGF, SNRPD2, RDH13, CLIC2, TPM3, CLINT1, SLC25A24, RBP4, FLOT2, HRC, PSMA3, KANK2, DNAJA3, COBL, ADK, APOC3, NDUFA5, FBLN1, PGP, MYBPC3, S100A4, OCIAD1, PURA, GLS, ASPH, BDH1, MSRB2, MT-ND3, KRT9, MRPS11, RAB24, ILF2, RRAS, NUMA1, PET100, B2M, RPS7, PEBP1, MPC2, MRPL39, LACTB, DDAH2, CAPN1, RAB21, MRPS31, CSTA, DAG1, ACAA2, CNN3, NUDT21, ACSL3, PPP2R5A, S100A13, TRIOBP, MCCC2, NDUFS1, COA5, APOB, MB, DCAKD, KTN1, SELENOW, APOE, NDUFA2, APCS, WBP2, VPS26B, MRPL2, TMX3, RPS8, VDAC2, SNF8, UNC45B, MYOM3, SSPN, FITM2, COASY, PTGR2, HARS2, HNRNPR, FBN1, PDE3A, TLN2, PFDN5, CTTN, ERP44, NUCLEOLIN, ATIC, TUBA1A, MRPL46, SLC27A1, MT-ND5, DCD, MAP2K4, RPS18, CPT1B, CTSB, BTF3, MFAP4, SH3GLB1, RBBP7, PTPN11, PABPC4, CRYM, SRP14, WARS1, RPL35A, MRPL43, SLC35A4, POLA1, FMC1, GMPPB, MRRF, APMAP, LYPLA2, ECSIT, EPRS1, UQCRC1, KRT86, AGL, ABCE1, MRPL12, ACOT13, ECHDC3, ATP2B4, RANBP1, MRPS35, PSMD9, ELOB, GGCT, TIMM29, CMC2, DSC2, COX5A, RPL15, ERP29, VAMP2, GSTO1, YWHAE, TJP1, CNDP2, FDX1, CST3, SDHB, CFB, PSMB3, RPL6, CMA1, PACSIN2, DNPH1, RPL36, SPEG, SAR1A, M6PR, LSS, ACADVL, MRPL17, KGD4, ATP5PB, MECP2, SPATA20, ITGA6, EMILIN1, MVP, COL18A1, RAB5B, CPPED1, TRIM54, MYH2, NDUFB11, NDUFS8, DDX6, PTRHD1, AK4, GJA1, NRAP, NUBPL, CTSL, C1QC, PRKACA, TMX1, DYNC1LI1, ALYREF, TACO1, HAPLN1, ATP2A2, COQ7, GSTT1, DSP, CHMP2A, DCXR, TOMM40, RPL14, POR, PHPT1, QDPR, PGM1, SSBP1, YWHAH, SNX2, ATPAF2, ACAA1, GYG1, TF, CAB39, RPL21, PPP1R7, CCDC22, S100A11, LMNB1, ORMDL3, SNX12, SRI, MAPRE1, GMPR2, EEA1, EZR, RPS12, MSN, GNG12, HIGD2A, PDK1, PCBD2, UBL5, NIPSNAP3B, PTCD3, BKGD, HINT1, LYRM7, SERBP1, TOR1AIP1, ACSF2, DPYSL3, MRPL48, ACO2, EIF4H, GPD1, RBPMS, TMEM109, GANAB, TPP2, NUTF2, SQOR, AIMP1, MLF2, DARS1, RARS1, RPL31, GPD1L, NID2, MAOB, HLA-A, AASS, SOD3, DDX5, RPS19, HINT2, C4B, NAXE, CYB5B, YBX3, ACADS, COL15A1, RHOG, HADHB, RPL17, MYO18B, COMT, PFKFB2, ENOPH1, DUSP3, RTRAF, EIF6, RPS11, TPM4, CMYA5, PSMA6, ARF4, SDHC, RAP1A, BDH2, STMN1, CIRBP, RTTN, DNLZ, METAP1, COQ5, CHCHD6, YWHAQ, ACAD9, MAP2K1, RAB9B, EFEMP1, ROMO1, CTNNB1, CHCHD3, SRPRB, HEBP1, UFC1, TPP1, DBI, RMDN1, DCUN1D2, PREB, ATXN10, TMED9, SNRPA1, YBX1, NMT1, KPNA4, SYNPO, RPS24, ATP5F1D, DDB1, MYH10, ABCB8, HIBADH, CNN1, AP2S1, NUDT19, CLIC5, GLUD1, PCYT2, BANF1, LMNA, BCS1L, MRPS2, RAB7A, PYM1, SERPING1, COL1A2, TBCA, NUBP2, APOA2, MRPS6, LDHD, PSMD2, DNAAF4, CHMP2B, DKK3, MOCS1, KRT2, COL1A1, BOLA2, CAP2, NDUFA13, BGN, YKT6, SNCG, OPA3, EPM2A, HACL2, LGALS3BP, GPC1, KLK6, ACTR1A, MTRES1, DNAJB5, LSM2, SRL, MAPK14, SMYD2, CAVIN2, MFAP5, PRNP, ETFDH, PSMC6, PRDX6, ARL6IP5, CNDP1, SDR39U1, ANXA4, ARCN1, TKFC, CRK, EFHD1, GAA, NSF, MTPN, EIF4A2, RAN, FBLN5, SMIM20, SORBS2, HSPA8, RNPEP, PGM5, PPP2CA, H1-2, CDV3, CARS2, CRADD, COX17, HSPG2, LACTB2, JPH2, DHRS2, GRPEL1, LETM1, MAGOHB, NQO2, APOH, ATP5PO, RPS2, PSMB7, ACBD3, HP1BP3, C6orf136, MRPS9, PAK2, CDIPT, USP5, PFKM, CCDC141, LMOD2, CYB5R1, RPS21, APOBEC2, SUCLG1, SLC25A6, GATD3, TMEM256, PSMD1, TMEM230, PPM1A, KPNA3, FXYD1, COX6A2, TMEM33, SNX6, GSS, PSMB2, LAMA4, MRPS27, RDX, CKMT2, ATP5MK, FSCN1, NTPCR, PRKAR2A, SERPINF2, FGG, ARL2, APOOL, SERPINF1, FILIP1, DSG2, MYH3, FKBP3, PKM, RPS27L, DCTN2, RAB3A, RAB6B, CKAP4, ACADM, DMAC1, SERPINB6, NDRG1, GNB2, QNG1, ARF6, ATP1A2, TANGO2, TKT, PPP1CB, GART, YWHAZ, EIF3H, TOM1L2, SGCA, NPLOC4, GALM, SYNCRIP, PMPCA, HBG2, HADHA, CAPN2, SCP2, S100A1, MMGT1, MRPL19, S100A6, NAMPT, RTN3, PPP1CC, PLP2, SORBS1, PRDX4, ARPC1B, SLIRP, MYO18A, LTBP4, RPL32, MRPS23, SPARCL1, PPA2, RALA, COMMD6, ECI2, MOB4, SCRN2, CDS2, CALD1, CALU, PITPNB, POLDIP2, RPL23A, MRPL23, CLTB, HNRNPH3, RACK1, DNAJC19, FASTKD4, NDUFA8, HSP90B1, ANXA7, GSTM2, PDHA1, NIPSNAP3A, TIMM8B, ECHDC2, STX7, PTMA, MLYCD, AKR1C2, PFKL, JUP, GMFB, PCYOX1, MYPN, MCAM, PTGR3, ANK3, DCTN3, ACTBL2, ANXA3, RPLP2, TUBA4A, DTYMK, ARL3, SERPIND1, ASMTL, HSPD1, LMNB2, DYNC1I2, GOT1, UBE2V1, PKP2, CS, ACAD10, SLC25A3, VWF, UBE2M, COQ9, PSMD12, RBX1, RPL7, EFHD2, CD81, SERPINH1, FARSA, DSG1, NTMT1, RPS3, ACTC1, ACTN3, CHCHD7, COA6, THYN1, MRPL14, C1QBP, MSRA, MEMO1, KPNB1, LPP, CALR, KRT5, AHCY, ERH, ALDH1B1, COL14A1, CRAT, TNS1, ARPC2, ABHD14B, APOO, MRPL38, COX7A2L, HSPA5, SLC2A4, HRG, COX7C, EARS2, ATP5PF, STOM, STBD1, AK2, ACTN1, MRPL1, PLAA, RAB2A, RYR2, RPL26, DSTN, AQP1, TNNI1, NDUFB10, SAA4, PSMA5, FLII, NT5C, ALDH1A1, F9, IARS2, UQCRB, FUBP1, PRPSAP2, CTNNA3, BLVRB, ALAD, CYCS, RPS4X, MPC1, MMAB, COPS7A, SLC25A1, LNPEP, LAMTOR1, DHRS7B, MRPS34, COL6A3, RBP7, MRPS7, PPT1, SMYD1, TIMM10, TLN1, APOA1, FHIT, HNRNPUL2, SH3BGRL3, ACYP2, UCHL5, PGK1, FTL, PPIB, VDAC3, MRPL16, PPP1R13L, HSPA2, ECHS1, COX11, FGA, CSRP3, RPS29, COPS3, THBS4, ALDH6A1, MGST2, HAGH, ITIH4, SIRT5, MCUR1, GPI, CRKL, UBE2L3, ALDH9A1, LAMTOR2, TMEM205, MRPS14, ABHD10, PRDX2, HINT3, NCAM1, AFM, ACAT1, MRPS15, THSD4, TMEM43, PSMC2, UCHL3, APRT, UQCC2, CISD3, PPCS, PUDP, FHL1, GSK3B, CISD2, PSMD6, AP2B1, TIPRL, HNRNPAB, COPA, GALK1, PITPNA, CSDE1, BPHL, COPS5, LAMC1, SRSF1, BAX, GPX4, TSFM, OLA1, HIBCH, MGLL, ADD3, ORM2, SUB1, DUT, DPM1, COX4I1, PGLS, ISCU, BST2, RPLP1, TPR, BCAP29, PTGDS, PCBD1, NDUFB8, PTGES2, RHOT1, VCP, EIF3G, RPL5, LDHB, PRDX3, CCDC124, HP, RUVBL1, ALB, CP, COX20, HNRNPDL, RPL10A, ITGB1, SH3BGR, RALB, LAP3, RPL19, SEPTIN9, SCARB2, C9, KLHL41, TIMM8A, COX6B1, NDUFB3, CAV1, CHP1, BPNT1, KIF5B, HNRNPK, HBA1, PANK4, ISOC2, EIF4G1, UQCC5, PSMD3, DNAJC11, TOMM70, MGST3, GCDH, HHATL, C8G, PARVA, AGK, VPS36, BAG3, TXNDC5, TMX2, CHMP6, PPP1R12B, SDSL, DYNC1H1, PDIA6, STOML2, OPLAH, ATP5IF1, IMPA1, HDHD5, NAPRT, CLU, RPL35, MT-ATP6, MTAP, EEF1G, MRPL28, RPS14, MRAS, GNPDA1, FKBP2, GSTM3, CLIC1, SERPINC1, SKP1, RPS6, VWA8, MRPS17, COX6C, PFKP, LNPK, ATP5ME, NUDCD2, NEXN, AIFM1, FXN, METAP2, TIMCC, VPS25, LMO7, CROCC, RTN4, CAPN9, PSMD11, GET3, DLD, SLMAP, VDAC1, NHLRC2, COX7A1, HDDC2, NDUFA6, SLC16A1, MRPL47, GRB2, NPM1, SEPTIN11, EIF2S1, CD9, CAVIN4, RPL18A, PFDN6, LGALS3, LRG1, ACO1, COA3, EIF3A, MTHFD1, LTBP2, MRPL21, AUH, COL6A1, VIM, XRCC6, STRAP, ETFA, NDUFA11, A1BG, ADHFE1, CHCHD10, TUFM, MRPL41, STIP1, MT-ND4, VARS1, SSR4, ZYX, SH3GLB2, C8A, SLC25A46, VCAN, VPS35, RNF7, MYH7B, UBA1, TMLHE, TXNDC17, SSB, SPRYD4, DES, TIMMDC1, MAPKAPK3, TUBB8, MCCC1, COL12A1, DLAT, GSR, TBXT, NANS, LASP1, ATP5PD, NDUFA10, MRPL58, NID1, FAM162A, PDIA4, SLC25A11, GSN, POSTN, SRXN1, VPS29, LYRM4, PRXL2A, ALDOC, MRPS16, MRPS22, TAGLN, MT-ND1, GOT2, CFL2, NNT, OXA1L, ATP5F1C, NDUFB6, NLRX1, ARMCX1, NARS1, CANX, COPS4, DLST, EIF3I, THUMPD2, WARS2, APOD, UQCC4, COQ10A, CORO1C, MYLK, MACROH2A1, MPST, NDUFB1, MYH1, CYB5A, RAB18, MIMS1, CYC1, NDRG4, GAMT, GLIPR2, DYNLL2, EIF5, MAP2K2, DTD1, RAB23, PREP, FLNB, HOMER1, FLNA, ANXA1, EHD4, PFDN2, DDOST, NME3, MICOS10, PRKCSH, DAD1, POTEE, MYL7, NONO, RPL23, RUVBL2, TMED2, AASDHPPT, RPS16, SORD, ARPC4, ANKRD1, EMC3, SNRPD3, NDUFAF4, FDPS, UQCC6, CCT4, RAB5C, TST, BZW2, BCAM, FLOT1, PLN, FAM3C, LRRC20, RAP1B, PSMA1, TFG, MTIF3, CTSZ, GSTP1, PRKAG2, TRMT10C, CSTB, FKBP1A, H3-3A, SNX1, SYNM, TIMM13, ABLIM1, USP14, KRT76, NMNAT3, MTFR1L, MOB1A, IDH3B, PAFAH1B1, S100A8, SNTB2, CDC37, SBDS, PFDN1, TMOD1, CUTA, DIABLO, GNAI2, HSPB3, FXR1, GUK1, MRPL24, SEC22B, DNM1L, ACOT11, POPDC1, OXSM, LAMTOR5, HSPA9, TXNL1, PDXP, ACY1, CARD19, LRRC47, DBT, SH3BGRL, F2, NDUFS4, ILK, ATL3, ATP1A1, RAB1A, PTGFRN, SERPINA1, MAPRE3, CHCHD4, ARPC1A, ESD, MYDGF, NEK11, RPS17, HNRNPA3, MYH14, SGCB, HSPB8, CCT7, NOL3, GCSH, RPS25, EIF3E, GLRX5, MYZAP, HDHD3, EIF1, GFM1, HRAS, LGALS8, NDRG2, RPL13, PDIA3, MTFP1, KRT1, CHST9, CA4, NDUFS3, LRPAP1, PRELP, TMUB1, LEMD2, IDH3A, LANCL1, PPTC7, CMPK1, RO60, TXNRD1, LMCD1, LRRFIP1, MECR, UGGT1, NAGK, COMMD3, TMED4, CMC4, GFER, ARHGDIA, CBR3, ACSS3, MT-ATP8, NEDD8, RAB4A, TMED1, LYPLAL1, CSE1L, CRYZ, CPOX, MTCH2, FLG2, VPS28, GBE1, CDC42, WFS1, MESD, ISOC1, BLTP2, PRKDC, COQ6, ACAD8, VTA1, NCEH1, EEF1D, ARHGAP1, COX7A2, TMEM143, COA1, PSMD13, PPP1R12C, RNH1, MRPS26, PGRMC2, RHEB, ANKRD2, DDX17, FNTA, TARS1, ACTR10, SNRPF, OBSCN, VTN, GSTM1, OTUB1, PALMD, TSLIG3A, DMD, COQ3, ATP5F1B, MDH2, GRHPR, L2HGDH, ENO1, STING1, NDUFAF3, TTN, FGB, DNAJA2, NDUFA3, CDH2, COX6A1, PSMA4, LDB3, MYL3, CYB5R3, ENAH, PTGR1, TMEM11, NDUFAF2, MAPK3, RPL12, LAMB1, PSME2, ADH5, RPS13, TXN, CFL1, RAB9A, EEF1E1, MCTS1, MRPL55, PSMD8, RAD23A, UBE2K, CSDC2, SEC61G, MANF, SELENBP1, RPSA, CAMK2D, RPS3A, GPS1, COX8A, CAT, PDCD10, EPDR1, MAIP1, NDUFB4, PPA1, APEX1, RPL7A, LRPPRC, GNAO1, CAPZA1, HBD, MYOM2, SAMM50, ITPA, SUCLG2, PLGRKT, RAB5A, LONP1, RBM8A, ETFB, KHSRP, ENDOG, TUBB6, COL4A2, EEF2, HNRNPM, ELOC, PSMC4, SOD1, ELAVL1, MPI, MYH9, EIF2A, MCU, EMC2, RPL18, ANXA6, OMA1, SYCP1, TIMM9, PERM1, UFD1, AK3, IAH1, GDI2, FDXR, TSN, C3, SUN1, MAT2B, PAFAH1B2, SORBS3, COL6A2, DYSF, TGFBI, PYGM, NSFL1C, FARS2, MARCKS, MYH13, TTR, SDHAF2, COMTD1, OPA1, ABCB7, RPL30, USO1, MTX1, CRIP1, MRPS25, FUNDC2, CTSD, FECH, RPL27A, PALLD, ASPN, LAMA2, REEP5, RPL24, RPN2, ATP6V1C1, MAPRE2, CLIC4, PDP1, SYNPO2L, RBM3, RAB14, ABHD11, PSMB6, NPTN, TPD52L2, PRDX1, ART3, SCCPDH, ATPAF1, SIAE, CBX3, NAP1L4, CISD1, PHB2, PHB1, DNAJA4, NPC2, KRT6A, ATP6V1D, PNP, CSNK2B, PSME1, RPS23, JPT2, PYGB, HNRNPD, SF3B6, ACTR2, MACROD1, EEF1B2, AGT, DPYSL2, RDH14, KIF20B, TMED10, SLC8A1, ANK2, COA7, BCL2L13, ACTN4, ERGIC1, EHD2, NAXD, COTL1, EMD, DARS2, S100A10, NDUFB5, APEH, BCAT2, DHX9, SAMHD1, TMEM65, MYH6, MIX23, CZIB, DPP3, HPX, TOM1, IGFBP7, TXLNB, PARK7, PFDN4, LYPLA1, FABP4, NUDT9, PSMC3, SRSF3, COA4, DYNLL1, UQCRC2, LGALS1, PSMD10, MYL5, PLEC, ARPC5L, FBLN2, NUCB1, SFXN4, PDHB, PCNP, KARS1, CA2, CRYAB, EHD1, SGCD, LMAN2, SYNJ2BP, DCTN1, EIF1AY, ARL8B, DCTN5, VPS26A, UQCC1, PACSIN3, TPM1, PGAM1, GABARAPL2, ARPC5, CMC1, PIP, TPI1, RPL28, NEBL, PA2G4, CRELD1, EML2, DMAC2L, PSMC1, UCHL1, ALDH5A1, PITRM1, SIRT3, CCT6A, FAHD1, HBB, RSU1, NDUFAF5, RIDA, C8orf82, FH, CA3, XRCC5, PSMB1, BAG2, TNNC1, PRDX5, NDUFS2, PLIN4, CHCHD1, DENR, PPM1K, HSPB2, NDUFS7, H1-0, DPP7, UBE2H, NIPSNAP1, TNNT2, CAPZB, FMOD, RPL8, HDGFL3, PITHD1, PCMT1, ITIH2, CD59, TPPP3, AAMDC, C16orf96, GPNMB, GLO1, MRPS21, SMPX, TBCB, RPS27, LSM6, MFN2, PTRH2
Column: hhf-14-e007022-s002.xlsx-HCMall_vs_NFivs-Unnamed_3

Genes (31): GATD3, ATP5F1D, RTRAF, MT-ND1, PRXL2A, MESD, MT-CO2, ATP5PD, MT-ND3, MT-ND5, ATP5PF, ATP5F1C, ATP5PB, ATP5F1E, HDGFL3, ATP5MK, ATP5MJ, ATP5F1B, ATP5F1A, ATP5IF1, SQOR, MAP3K20, ATP5MG, MT-ATP8, MT-ND4, ATP5MF, MT-ATP6, ATP5ME, TBXT, DMAC1, ATP5PO
Column: hhf-14-e007022-s002.xlsx-HCMall_vs_NFivs-Unnamed_10

Paper: PMC7819533
